Paper: PMC9604722
Source: Rummagene, which extracts columns of genes from supplementary tables. Genes are given as human symbols even where the study used another organism, and not in the table's order.

Column: jcm-11-06225.nxml--Serpin
Caption: the present manuscript. The involvement of selected serpins in GI cancers is presented in **Table 1**  The roles of selected serpins in GI cancersSERPINA1PCCRCSERPINA12SERPINB5GCSERPINE1SERPINF1
Genes (7): SERPINA1, SERPINB5, SERPINF1, PC, SERPINA12, GC, SERPINE1
